Paper: PMC6813368
Gene lists read by software from the paper's tables and supplementary files (Rummagene). Names were converted to human gene symbols, whatever the organism studied; row order is not kept.

Column: fcell-07-00239.nxml--sgRNA_target
Caption: out specific gene of pancreatic cancer cells, then observe the changes in different phenotypes (**Table 1**)  Recent researches of gene function in pancreatic cancer by CRISPR/Cas9 knockouts of pancreatic cancer cellsKDM6AANXA1SphK1 SphK2GALNT3C1galt1ARID1AGPRC5aECT2ATG12KRASHuRRab11-FIP4IRAK4CYR61MUC16FOXA2GCNT3CTTNCRABP-IIHO-1WNT5BCDH17EI24HO1IL2RGHIF-1αMEKK3ERBB2
Genes (20): KRAS, ATG12, ARID1A, GALNT3, WNT5B, KDM6A, ANXA1, ECT2, EI24, GCNT3, ERBB2, CCN1, FOXA2, CTTN, CDH17, MAP3K3, IL2RG, MUC16, IRAK4, HMOX1
